Source: Rummagene, which extracts columns of genes from supplementary tables. Genes are given as human symbols even where the study used another organism, and not in the table's order.

Genes (5): C3 C4A CIC ESR1 IL6
Column: 41598_2018_Article_20947.nxml--Serum_biomarkers
Caption: The correlation of biomarkers with the modified SLEDAI-2K and the SLEDAI-2K is shown (Table **3**)  Correlation between serum biomarkers and SLEDAI scoreCorrelation coefficientC3C4Anti-dsDNAESRIL-6CIC

Paper: PMC5805742
